Gene lists read by software from the paper's tables and supplementary files (Rummagene). Names were converted to human gene symbols, whatever the organism studied; row order is not kept.

Genes (256): NEFH, SYNM, ALDH3B2, LUZP2, PDE11A, CYP27A1, TRPC1, FRK, SLC16A5, MYO6, NUP210, PLA1A, CLDN8, SDK1, CENPN, ID4, GLYATL1, SLC43A1, PLA2G7, JAZF1, TDRD1, ANO5, KRT19, OR51E2, DNAH5, RND3, ANPEP, PHYHIPL, STIL, KRT15, HPN, LEF1, S100A16, FHL2, LSAMP, KRT13, TMEM45B, HLF, PRDM8, SRD5A2, PMM2, CAV1, ATP8A2, SPART, ENTPD5, MICAL2, WIF1, CPA6, GGCT, ARMCX1, CPAMD8, MT1G, MPPED2, NRK, CLIC6, TSPAN1, KRT5, MYOF, GPRC5B, NETO2, ANO4, ITGA2, BZW2, TSPAN13, THBS4, AOX1, ACSM1, TRIB1, PARM1, HLA-DMB, MGAT4A, CNN1, ZNF30, GNAL, GCNT1, CACNA2D1, LMOD1, PRR16, AMACR, TGFBR3, RALGAPA2, APOF, FADS2, DNASE2B, PLCB4, REPS2, CRISP3, MME, ANXA1, CRYAB, PGM5, SFRP4, PTP4A3, CFL2, GSTM5, SIM2, PDK4, ST6GALNAC2, PALLD, KCNH8, SPOCK3, ACTC1, NDRG2, NAALADL2, LPAR1, TGFB3, GSTM2, RIPK2, GSTM1, ASPA, FNIP2, ANGPT1, CYP4B1, CHRDL1, BEX1, BPHL, SCGB1A1, TMTC4, CYP3A5, GJB1, ANTXR2, LTF, FOLH1, TRHDE, NEK5, FBP1, SNAI2, HOXD10, SPP1, MPZL2, SH3RF1, CLIP4, SLC14A1, PDGFC, MYC, RAP1GAP, DOP1B, ID1, HSPB6, SERPINB1, ACSS3, GALNT7, FLRT3, FASN, SCUBE2, NR3C1, RCC1, GPM6B, LMAN1L, ITGBL1, GSTP1, DES, BEND4, KRT23, PPP1R14A, CREB3L1, MSMB, F5, DNAJC10, SMOC1, CACNA1D, TRIM29, TOP2A, PI15, SLC27A2, ERG, TGM4, TFCP2L1, TRIM36, PPP1R3C, TP53INP1, PHF14, PPARGC1A, EFEMP1, FGFR2, CHST9, LGALS3, ITM2C, LRCH2, VWA5A, SPDEF, SLITRK6, CFH, TCEAL2, BAMBI, EPCAM, BDH2, MAL2, ACTG2, GOLM1, SERPINB11, GUCY1A1, WFDC2, VSNL1, GPR87, RAB3B, COLEC12, SLC7A11, PAICS, PNMA1, DPT, GPR160, OLFM4, GDPD1, DSC3, CGREF1, HOXC6, GPX3, DNAJB4, ANXA2, TP63, CAPG, PTPN13, KRT7, SERPINB5, GJA1, CAMKK2, ASPN, TMLHE, MYOCD, SPATA6, EDNRB, PAGE4, HSPB8, SLC18A2, DAPK1, PUS7, SLC7A1, FABP5, ROR2, PLP2, LAMB3, ABCC4, BICD1, STX19, ACSF2, MEIS2, H2AC25, CD177, MYL9, MAP2K6, IMPDH2, GDF15, TMC5, SERPINF1, CYFIP2, UAP1, XPO6, STEAP4, OGN, GABRB3, EZH2, FRMD6, PTGDS, FERMT2, KCNG3
Column: CAM4-9-8202-s005.docx-0-Gene
Caption: investigate the relationship between DEGs and BCR free survival in GSE 70 769 (Table **S4**)  Table S4  Click here for additional data file

Paper: PMC7643642
